Gene lists read by software from the paper's tables and supplementary files (Rummagene). Names were converted to human gene symbols, whatever the organism studied; row order is not kept.

Genes (9): MT1G, ACOT6, PPWD1, CHRNA6, ZNF600, LIMCH1, EYS, ANKS1B, UTY
Column: 1471-2490-14-14-S1.docx-0-Smokers_vs_Non-Smokers_1; 1471-2490-14-14.nxml--Unnamed_1
Caption: We identified 305 probesets that had a smoking status-by-tissue type interaction p-value <0.0**1**  Additional file 1Results for stage 1, stage 2 and the combined samples from stage 1 and stage 2. Fold change of expression in smokers relative to non-smokers and p-values are provided. The proband probesets that met our filtering criteria are in bold font; the results for all additional probesets that map to the same gene are provided to demonstrate consistency of results across probesets targeting the same gene  Click here for file

Genes (7): ZNF600, ANKS1B, MT1G, ACOT6, PPWD1, LIMCH1, CHRNA6
Column: 1471-2490-14-14.nxml--Gene
Caption: Of the eight genes interrogated via RT-PCR in stage **3**  RT-PCR results for stage 3ANKS1BACOT6PPWD1LIMCH1CHRNA6MT1GZNF600

Paper: PMC3944917
